Paper: PMC13724211
Source: Rummagene, which extracts columns of genes from supplementary tables. Genes are given as human symbols even where the study used another organism, and not in the table's order.

Column: SYB2-20-e70088-s006.xlsx-Table_1-Table_S1_Differentially_expressed_genes_between_HD_and_WT_group_in_GSE24250_dataset
Genes (227): ACOXL, ACSM2B, ACVRL1, ADRA2A, AEBP1, AGER, AGPAT3, ALDH5A1, ALG12, ANG, ANKRD6, AP1B1, APEH, APOL1, ARMCX5, ARSJ, ASAP2, ATP4B, AVP, B3GALT1, BAGE, BAIAP2L2, BAX, BCKDK, BHMT2, C14orf132, C17orf75, C5orf22, CACNA2D1, CAND2, CBY1, CCDC70, CCDC87, CD33, CDC42EP1, CDH12, CDKL3, CDKN3, CEMIP, CENPQ, CEP104, CFAP46, CNPY4, CNTN6, CPA3, CPLANE1, CPTP, CRYBA1, CTSZ, CYP4A22, DAZL, DCAKD, DCLK2, DDO, DDX1, DEAF1, DGKI, DMRT1, DYRK3, E2F8, EBF2, ELMO3, ENTREP2, ERCC6L, FAF1, FAM124B, FBXL15, FBXO5, FGF23, FIRRM, FOXD2, GABRB1, GAGE12F, GALE, GARNL3, GBX2, GINS3, GIPR, GNA13, GPR162, GPRASP1, GRB14, GRID2, GRIN2D, GTF2F2, GUCA2B, GYS2, HACD3, HEATR3, HEYL, HHAT, HPSE2, HSPB1, ID1, IFT54, IGFALS, INS, IRX4, ITGBL1, ITK, JPT1, KCNK15, KIZ, KLHDC8A, KLK15, L1TD1, LARGE1, LCE2B, LDB2, LILRA4, LPAR4, LRP5, LUZP1, MAG, MALL, MBL2, MCM2, MDK, METTL25B, MINPP1, MMD, MRPL52, MRPS15, MSANTD3-TMEFF1, MYH7B, NALF1, NCAPG, NDOR1, NEU2, NFIC, NLGN1, NMNAT2, NT5DC2, NTF3, NTN3, OR10H2, P3H4, PAGE1, PANX1, PAQR6, PCBD1, PCDH8, PCK1, PCYT1B, PEMT, PHKG2, PIBF1, PINLYP, PLAAT3, PLS3, PMEPA1, POU3F2, PPFIBP2, PPP2R5A, PRDM1, PRR7, PRSS50, PRTN3, PTOV1, PTPRS, QSER1, R3HCC1L, RAB11B, RAB3A, RAB3B, REN, RGS13, RHBDF1, RND2, RNF128, RNF144A, RNF19A, RNF208, RNLS, RPGRIP1L, RRP1, RRP15, RSRC1, SELE, SHANK1, SLC12A8, SLC22A2, SLC30A4, SLC39A14, SLCO1B3, SNAP91, SPI1, SPINK2, SPTBN4, ST8SIA2, STK4, SYCP2, TACR3, TAF13, TAS2R10, TBC1D2, TEAD3, TELO2, TEX11, TEX30, TFAP2B, TMEM176B, TNFRSF11A, TONSL, TOX3, TP73, TRAF2, TRHDE, TRHR, TSHR, TTLL7, TULP4, UBD, UPB1, USP49, VAV2, VIL1, WNT4, ZBED8, ZBTB33, ZMYM1, ZNF140, ZNF225, ZNF580, ZNF718, ZNF80, ZNF84

Column: SYB2-20-e70088-s006.xlsx-Table_3-Table_S3_Mendelian_randomization_MR_results_of_the_proteins_associated_with_Huntington_s_disease_HD
Genes (129): ACADM, ACAP2, ACVRL1, ADAM10, ADAM9, AKR1B10, ALDH5A1, ANG, APOL1, APPL1, ASAP2, ASF1A, ATP4B, B3GALT1, BACH1, BHMT2, BIRC3, BRPF1, BST1, C1D, CAB39, CAMP, CAPZA1, CASP3, CCPG1, CD33, CD46, CD69, CDH12, CHMP2B, CMPK1, CNPY4, COPS2, CPOX, CREG1, CRIPT, CSGALNACT2, CTSZ, CXCL8, DEAF1, DKK2, DNAJB2, DYRK3, EBAG9, FAS, FGF23, FMR1, GALE, GCH1, GRAMD1C, GRB14, GRID2, GUCA2B, HAT1, HIF1A, HINT1, HSPB1, IFNGR1, IGFALS, IL1R1, IMPA1, INS, JPT1, KLK15, KLRF1, LAMTOR3, LILRA4, LIN7C, LY75, MBL2, MDK, MINPP1, MRPL52, MTHFD2, NEK7, NLGN1, NTF3, OSBPL11, OSTM1, PCBD1, PCDH8, PCK1, PCNP, PDE6D, PELI2, PIK3C2A, PLAAT3, PLSCR3, PMEPA1, POLI, PPP2R5A, PRDM1, PRTN3, PSIP1, PSMA3, PTGS2, PTPRS, PTX3, RAB1A, RAB3A, RAB3B, RB1, RBL2, REN, RNF128, RPS7, SELE, SEMA3E, SLC4A8, SMNDC1, SMURF2, SPAST, SPINK2, ST8SIA2, SUB1, TEAD3, TIMP4, TMEM106B, TMEM38B, TNFAIP8, TOX3, TRAT1, UBA2, UBD, UBE2D1, VNN2, VPS4B, ZBTB33, ZNF843
